Paper: PMC13748368
Source: Rummagene, which extracts columns of genes from supplementary tables. Genes are given as human symbols even where the study used another organism, and not in the table's order.

Column: Table1.xlsx-Sheet1-hypoxia-related_genes
Genes (393): IGF2 LARGE1 PAM OPN3 CCNG2 LCORL OBSL1 KDELR3 SLC25A1 AMPD3 RASGRP1 TKTL1 FAM110C PDGFB CYB5A PFKFB3 PRELID2 NREP NADSYN1 CCN2 FAM162A BNIP3 SERPINE1 NAP1L1 HLA-DRB1 F3 STC1 GJA1 EDN1 RBCK1 YPEL1 FAM13A SIAH2 TPI1 HDLBP ALDOB CTTN HOXA4 TIPARP FOXO3 HCFC1R1 CDKN1C HNRNPA1 ECE1 BHLHE40 GCNT2 SDC2 DTNA PEX13 ATG14 EPAS1 NDRG1 EFNA3 CA12 COL5A1 PPP1R15A MAP3K1 FOS VHL EFNA1 THAP8 INHA OLFML2A GADD45B DPCD GADD45A RIOK3 NDST2 POFUT4 PCK1 TNFAIP3 FLT1 GDF15 RLF SH3GL3 TES SDC4 FBP1 TPBG HAS1 TMEFF1 NEDD4L IRS2 PLOD2 TPST2 SCARB1 HK1 SERGEF SLC2A5 INSIG1 TC2N MMP13 CLK3 GRHPR APEX1 TAGLN MUC1 PIM1 ETS1 PGAP1 PYGM PGAM2 CD59 PNRC1 CXCR4 SOX9 GBE1 KDM3A PGK1 BGN ORAI3 DAAM1 SPP1 DPYSL4 LOXL2 ENO3 ANKRD37 ZMYND8 GOSR2 CEBPB DDR1 EGLN1 HGF ADORA2B QSOX1 SAT1 RRAGD ZNF395 BNIP3L FGF3 IDS KLF7 ASPH HMOX1 JMJD6 BCOR NCAN HIF1A UPK1A ALDOC S100A6 TXN AK4 CP ZNF654 SLCO4A1 IER3 VEGFA GLRX ISG20 PRKCA WDR54 ENPEP STK4 CHST3 PHC2 BBX YEATS2 GPC1 ANXA2 CASP6 B4GALNT2 XPNPEP1 PFKL RORA WSB1 ERO1A NAMPT FOSL2 SAMD4A TGFB3 TF ATP7A BRS3 NOL3 PGF NDST1 CEBPD SRPX HILPDA NFKB1 ZFP36 TGM2 NFIL3 EGR1 GYS1 HOXB9 CYP1B1 PDK1 CCN5 KRT7 STARD4 PPARGC1A KDM4B L1CAM PPP1R3C KLF6 ENO1 DDIT3 KLHL24 MED6 ANG ELL2 SPOCK1 PRPS1 STBD1 EDN2 SFXN3 CDKN1B MIF KRT15 BCAN RP1 MXI1 KIF5A IGFBP1 PRDX5 CEMIP LDHA CAV1 DPYSL2 HSPA5 TGFB1 ANGPT2 PHKG1 TNFAIP8 ENO2 S100A2 RASA4 BCL2 SELENBP1 CITED2 PKP1 PGM2 MYH9 NR3C1 ADGRE2 TPD52 EGFR MT1E CADM1 CSGALNACT1 DDIT4 ANGPTL4 GNA13 TSLP ITPR1 ATXN1 P4HA1 AHNAK2 IL6 ARTN TH LDHC AKAP12 LOXL1 PDLIM4 LALBA BIK SOD2 DCN KIAA2013 DUSP1 CSRP2 TMEM265 ZNF292 CLPB SCNN1B VLDLR LXN FTL AK3 GPC3 TFRC CAVIN1 TBC1D3F STC2 UGP2 PKLR PDK3 DEPP1 MT-ND4 SLC16A3 SLC6A6 SULT2B1 JUN P4HA2 SRD5A3 EEF1AKMT3 CAVIN3 BTG1 TMEM65 FLNB TFF3 SAP30 CXCL8 VIM HACL2 TEK SLC37A4 CDKN1A HK2 PFKP ALDOA GPC4 ERRFI1 PGM1 HS3ST1 BHLHE41 SLC2A1 ARLN FYN CDK19 HOXA5 PPFIA4 SPRY1 MET HEY1 XRCC6 CD99 ANKZF1 PLAC8 SLC2A3 PRPSAP1 HEXA JUNB GAPDH PLIN2 CCN1 ADM DIDO1 INSIG2 XRCC5 EGLN3 VEGFC LRP8 S100A4 HDAC9 GAA GPR87 CHST2 EXT1 MT2A IGFBP2 GPI FOXD1 TMEM45A DSC2 SORL1 FAM216A PKM PFKFB4 PDGFRL ABCB6 SDC3 GAPDHS GPRC5A OSMR LIMCH1 LARP6 BACH1 SPAG4 ATF3 NAGK ELF3 MAFF KDM4C KLF4 DST PXDN RBPJ TXNIP SLC7A5 B3GNT4 ZBTB25 TGFA ERICH1 EPO CCL2 ACKR3 B3GALT6 GPRIN3 SCD GCK LOX PTGS2 GALK1 PLAUR TGFBI NOCT IGFBP3 CA9 IGFBP5

Column: Table2.xlsx-kME0_3-Unnamed_1
Genes (325): MCL1 SFPQ PPP4R3A RACK1 BLVRB PLP2 CD47 JUND CALR SSR4 UQCRQ C1orf162 NDUFAB1 GPCPD1 REEP5 RAB5IF ATP5PF ZFP36L1 CSTB RTRAF CNIH4 VIM SRI UBE2L6 EPSTI1 UBE2L3 ATP5PB UQCR11 NFIL3 RFLNB TBCB IFI35 MACROH2A1 GPR183 STAT1 SELENOT MYDGF GLUL NDUFB8 ARPC5 GTF3C6 SRSF3 NDUFB2 SPCS3 LILRA5 VSIR GBP1 LGALS1 LILRB2 CD36 MCEMP1 PSME2 STMP1 ARL4A CHMP2A GBP4 COX6A1 NAMPT SNU13 ATP5MG CTSD EAF1 IFIT3 GABARAPL1 ZEB2 UQCR10 ATP5MJ DDX3X BLOC1S1 LAP3 SAMHD1 P4HB OSTF1 PSMA7 KLF9 UBE2J1 OAZ1 IFITM3 EP300 GADD45B TIMM8B ATP5PO MYOF PRDX3 CAP1 SNRPD3 CD163 HIF1A PIM1 PIK3AP1 COX5B ELOC GNA13 SRGN SF3B6 HNRNPC DAD1 S100A11 COMT SARAF CD14 SIGLEC10 IFI6 ATP2B1 NDUFA3 ADISSP RPS27L QKI PSMA5 PPIB ETF1 TRAPPC1 PDIA3 UBE2D3 CPEB4 COXFA4 ATP5F1C GBP5 MIDN SLC39A8 SELENOF HAPSTR1 CFL1 NRIP1 TPI1 GSTO1 MRPL51 JARID2 JPT1 THBS1 LILRA1 ATP5MK RAB13 MS4A4A FOS COX7B ARPC3 HSP90AA1 RPL37A MT1X LAMTOR2 UCP2 ANAPC11 HSP90B1 PSMB8 CD63 NDUFS6 MVP ATP5F1A NEDD8 VAMP5 MYL12A HMGB2 MAP1LC3B KLF6 S100A12 DYNLRB1 RBM39 MARCKS GAPDH SQOR RETN PRELID1 SMAP2 ETS2 CYBB CREG1 ATP5ME ENO1 PLAAT4 PSMD8 POMP EIF4G2 CIAO2B COPS9 MAFB PHACTR1 MYL12B UBL5 RPS20 ATP5PD CTSB PHLDA1 TUBA1B CXCL8 UFD1 NR4A2 IFIT2 HBEGF ARF6 CCNL1 ATP5F1D MYL6 ATP5MC2 TLE3 APLP2 BACH1 PPDPF ANXA5 S100A9 PPP1R15A WARS1 ANXA2 MDH2 MAPK6 SEM1 B3GNT5 ATP6V0E1 BCLAF1 ATP5IF1 RIT1 SLC2A3 PLIN2 COX7A2 MICOS10 COX6C YWHAB ATP5MC3 ATP5MF PARK7 FOSL2 SELENOW CYBA VAPA NME1 DDX5 RPN2 ISG15 MCUB RPS17 ATP5F1B LILRB1 ACTB NDUFA12 PKM PSMB2 MARCO HSBP1 SOCS3 PSMC5 FCER1G PDIA6 THBD ETFB SDF2L1 IRF2BP2 PSMA2 FKBP1A FKBP5 CTNNB1 NOP10 CCT5 SAP30 IL1R2 RIOK3 PRDX1 PRNP CD44 SLIRP TMEM167A ITGB2 TMSB10 LDHA VAMP8 ZBTB43 PDCD5 PSMB6 MRPL52 PTP4A1 CD99 HSPA5 IER3 RASGEF1B COPE S100A8 AGFG1 RAB1A CLU SEC61B PGK1 PTGER2 AHR TXN CDV3 STAB1 CANX RNASE2 LMNA NKG7 AIF1 NDUFA13 RPL27A LMAN2 ANXA1 MGST1 BZW1 CTSA CXXC5 YWHAE ATP13A3 SKAP2 MAP3K8 SEC61G B2M MIF DBI UPP1 ARL4C RAP2B GBP2 RRAS XAF1 LITAF FOSB SGK1 ATF4 CCND3 VCAN NDUFB3 H2AJ ACSL1 ALOX5AP NDUFC2 ELOB FOXO3

Column: Table3.xlsx-OnlyUp0_25-Differential_expression_analysis_between_the_HHM_and_LHM_groups; Table3.xlsx-OnlyUp0_25-Unnamed_7
Genes (407): TLNRD1 KLF9 SIRPA RPS9 SUMO3 GADD45B ATP5ME BLVRB FTH1 SF3B6 CCL3 MIDN DSE FYB1 UFD1 RIPOR2 CD99 ELOC SAP30 PTPN12 EHD1 ADGRE2 ATP6V1F MT2A DDIT4 RNF144B SMPDL3A ATP5PB CD36 VIM USF2 RUNX1 SDF2L1 UBE2D1 PIM3 BCL7B PRDX1 ATP5F1B SEMA6B CD81 SNX18 CCNL1 MAP3K8 PDIA3 ISG20 METRNL STAB1 ATP5MK P2RX4 CALM1 FKBP5 MAPK6 NAMPT OTUD1 PSMD8 YWHAE H1-2 DNAJC3 PHLDA1 CAPNS1 ZNF503 CREG1 MYDGF XBP1 LCOR MCEMP1 SQOR ATP5MC3 CD63 YWHAQ COPS9 PLIN2 ATP5PD PNP RPS16 ADGRE5 PSMA1 YBX3 CD14 IFI6 RPS17 PRNP RAP1B RPS18 NUS1 EREG SEC11C CES1 SPCS3 FABP5 TUBA1C RPL13A IER3IP1 LAP3 ELL2 QKI SEM1 LAMP1 CCDC71L TRA2B EZR GM2A TMBIM4 EFHD2 GPRIN3 LILRB4 EMP1 RAB1A RACK1 RPL35 HNRNPH3 GNAS PMAIP1 HIF1A CCDC88A PLSCR1 CTSL RTN4 RBM47 RHOBTB3 DHRS3 RPL37A VSIR LDHA NAIP ENO1 SLC39A8 CCDC186 PLP2 CALR PPA1 ASPH JPT1 PDIA6 CHMP2A BHLHE40 RAB13 FPR2 PLBD1 PSMA7 JARID2 ATP5MF ATF4 SNU13 DNAJB11 BLOC1S1 PPP4R3A HSP90B1 SDC4 RAC1 TMEM167A ATP5MC1 BZW1 SRP19 CSGALNACT2 RNASE2 SBDS POMP PSMB1 S100A9 RPL23A EBI3 ZDHHC20 TUBB4B YBX1 PPP1R15A TRMT6 SOD2 CTSH TPM3 SLC2A3 HNRNPA1 MT1E JDP2 ACSL1 CRELD2 TMED2 SLC35B1 P2RY1 PIM1 SELENOF CALM3 BCL2L11 ENPP4 ID2 RTF2 HNRNPA3 SELL COMT PLAC8 PGK1 LILRA1 UBE2J1 GALNT1 TYMP SYNJ2 KLF6 SARAF SELENOW IER3 SELENOS TMED7 KDELR2 HMGB2 PPIB FMN1 RBM39 SNRPB DDX3X NKG7 ZBTB43 ARL4C UBE2D3 KLF10 UBE2M NRDC PIK3R1 GLUL FURIN ARL4A HMOX1 FLOT1 H2AC25 ATP13A3 P4HB SELENOH IL1RN BACH1 SURF4 VCAN FCGR2A ANXA1 SAR1A CD163 TRAM1 NOP53 LMNA PHC2 MAPKAPK2 SOCS3 RPL10A CDV3 COXFA4L3 CD44 GNA15 ATP5PO PTPRJ NFIL3 ALOX5AP PDIA4 IL1R2 UBALD2 S100A12 CTSB RPL27 ERO1A MBD2 PTPN2 SSR4 HNRNPM NIPSNAP2 MACROH2A1 ATP5IF1 STOM ADAM9 RAB5IF SLK NRIP1 TIPARP CANX CDC42SE2 JUN NME1 HAPSTR1 RPL27A SPPL2A MT-ATP6 SAMSN1 B3GNT5 TPM4 CTSD ARF6 B4GALT5 HBB NUCB2 MYADM APLP2 ATP5PF TXN DEK GSTO1 ZEB2 LCP1 ANXA2 PTPN1 FAM20C EIF4G2 MESD MCUB UBE2L3 CDKN1A RIOK3 ANKRD11 CPD SRP72 RPS6 SERPINB1 HSPA5 ATP1B3 SLC25A24 NFKBIA FCGR1A RPS20 IL1B CYSTM1 FBP1 SRI GYPC TNFAIP3 GTF3C6 ETS2 SHTN1 RPL38 UFM1 FPR1 RPS29 EIF5A GAPDH RPS11 UPP1 PPP1R14B THBS1 TIMP1 GRINA VAMP5 RPS2 SMOX RIT1 AREG LILRB1 BIN1 CDC42 EIF2AK2 NDUFB8 PTGER2 ETFB ERBIN AHR RHEB DBI RFLNB AQP9 MXD1 PKM VAPA UQCR11 AGFG1 DDX6 THBD LAIR1 RETN RBM3 HSP90AA1 KLF4 RASGEF1B ISG15 MARCO ATP5MG RTRAF TIMP2 LILRA5 ARF4 VDAC1 TENT5A GADD45A ATP5F1A MGST1 SLC30A1 PELI1 SPRY2 CTSA BCLAF1 ADM MAFF CYRIB CYCS LAPTM5 MT1X SRPRA PECAM1 GNB1 PSMA2 ID1 ATP5MJ RAB21 SRSF3 ARID5A SELENOT TMED10 ATP5F1C FFAR2 CLU HNRNPC RPL23 KCTD12 RPL3 ANKRD28

Column: Table4.xlsx-hdWGCNA-The_genes_selected_through_hdWGCNA_screening
Genes (483): BACH1 SIGLEC10 ARL4C STMP1 HSP90AA1 CNDP2 CD38 GK VIM RHOQ HIF1A CSNK1A1 DDX3X GBP4 STAB1 MAP3K2 RIT1 EIF1 UBE2J1 WAPL CYB5A MYOF GBP5 BLOC1S1 NR4A2 ARL4A CD63 RPS20 SUB1 ADISSP RAC1 CSF2RB SELENOT TLNRD1 IFI35 LILRA5 IFI44L C1orf162 ATP5MC2 UBE2D3 MIF ATP6V1F PSMB2 PPP4R3A TIPARP ARHGDIA CLU NDUFAB1 SLC31A2 EIF4G2 CD47 IL1R2 MCUB CMPK2 TRIM22 GSDMD PPDPF EAF1 ARPC3 RBPJ RTF2 GRK2 BCAP29 MX1 GNS MDH2 LDHA NDUFB2 CCNL1 TAP1 ATP2B1 TLR8 EP300 ELOB CD99 SRSF3 UQCRQ MAFG COX7B COPS9 ATP5MK SLC39A8 NFKBIA NME1 CYBB RRAS NKG7 PIM1 ETS2 SRGN HNRNPC ANXA1 CAP1 CDC42SE2 LILRA1 OGA LILRB2 NAMPT IFI6 HECA IRF7 CCND3 MAP3K8 CASP7 RPS27L UBALD2 SCML1 TNFSF13B TBCB PDIA6 FKBP1A PSTPIP2 CYBA WTAP CD36 FAS SEC61G REL S100A11 MYL12B B4GALT1 SSB MGST1 SPCS3 PSMB6 CSGALNACT2 PRNP ASCL2 MACROH2A1 GSTO1 APOL6 UBL5 BZW1 STN1 SGK1 TPM4 HNRNPH3 ZEB2 KLF6 OAZ1 IL3RA NDUFA3 NOP10 FCGR1A NRIP1 SNRPD3 MT1X VCAN TRIR CD44 ATP5PO RAB5IF S100A9 PRDX3 MRPL51 TMEM167A ZBTB43 HERC5 TIMP2 ARF6 CANX ANAPC11 COPE ETF1 FBXO11 PKM PSMC5 IER3 COX6C SOCS3 RAB1A ATF4 PPP1CB OSTF1 ATP13A3 TREM1 H2AJ RGCC ARHGAP45 SEC61B RTRAF IRF2BP2 MIDN MVP GNA13 CFL1 PDIA3 CSTB GGNBP2 SRSF5 TPI1 PHLDA1 QKI DDX5 MAPKAPK2 LAP3 OAS2 PARK7 ANXA5 CTSB STAT1 RACK1 ZC3HAV1 REEP5 TRAPPC1 SARAF NDUFS6 CALR CARD19 PIK3AP1 RASGEF1B PRDX1 GBP1 SEM1 ATP5F1B ISG15 LILRB1 RPL27 ATF5 FOSB PPIB RPL37A LAPTM5 NSD3 SKAP2 GPCPD1 PARP9 OTUD1 CHD1 THBD ATP5MG KCNMA1 LGALS1 CTSA SAMHD1 IFIT5 CEBPD VAPA RFLNB TYMP CNIH4 GNA15 CPD NASP NMI UBE2L6 PSMA5 BNIP3 UFD1 HSP90B1 ADGRE2 GADD45B FPR2 BORCS7 CXCL8 KLF10 APOL1 GAPDH HAPSTR1 JUN BLVRB PPIF SSR4 APLP2 SIRPA EREG PLAAT4 RIOK3 CXXC5 CD14 PTP4A1 SMIM3 NDUFA13 PGK1 NEDD8 CDV3 RNASE2 CCDC71L CCT5 MXD1 CD40 MRPL52 SNU13 RPS17 UQCR10 GBP2 NDUFV2 MMP24OS GTF3C6 ACSL1 TIMM8B JPT1 TUBA1B IFIT3 MYDGF ATP1B3 GABARAPL1 UBE2M ATP5F1A MCEMP1 IFITM3 PTGER2 RAP2B CCDC69 NFIL3 AHR ATP5MC3 B3GNT5 SERPING1 WARS1 ERLIN1 LMNB1 COX7A2 GLUL CD163 ATP5IF1 NUCLEOLIN ELOC SAP30 ATP5F1C MARCKS CPEB4 ATP5ME UBE2L3 SOCS1 ETFB SMAP2 SLIRP FOS HSPA5 PDCD5 ANXA2 WDR26 PSMD8 FOXO3 SNX10 DAD1 PSMA2 ZFP36 PSMB8 S100A8 SRI SELENOF TXN BNIP2 UQCR11 LCOR COX5B PSMA7 VSIR MT1E PECAM1 LITAF BCLAF1 LMNA TIFA SFPQ SAMD9L RETN SQOR P4HB YWHAB MICOS10 AGFG1 COXFA4 AIF1 FKBP5 FBXO6 TMSB10 GPR183 RBM39 MARCO LAMTOR2 CHMP2A PSME2 COX6A1 MCL1 PRELID1 NIPSNAP2 MAFB SF3B6 SRSF7 ISG20 EPSTI1 NDUFB3 ENO1 SLC2A3 ZFP36L1 PPP1R15A CFLAR PHACTR1 EIF5 IL15RA CLEC7A S100A12 ACTB SERTAD2 SUMO3 FURIN ATP5PF MYL12A MAP1LC3B IFIT2 ERAP2 FCER1G LMAN2 PLP2 MAPK6 XAF1 CTSD SRSF10 MED13L SELENOW BHLHE40 ATP5PD HBEGF OAS3 EHD4 RPN2 VAMP5 JDP2 JARID2 DYNLRB1 PLIN2 PSMA4 ATP5PB UCP2 PARP14 ANKRD22 YWHAE B2M DBI HSBP1 LSM8 CCR1 ATP5MJ SBDS CIAO2B TGM2 CSDE1 DDX60 NDUFB8 YPEL5 SLAMF7 ARPC5 NDUFC2 TENT5A IRAK1 CTNNB1 VAMP8 PFKFB3 ALOX5AP ITGB2 CDKN1A CREG1 NLRP3 RPL27A CDC42 ATP5F1D CEP15 KLF9 FOSL2 ATP6V0E1 THBS1 HMGB2 RAB13 SDF2L1 GCH1 COMT HINT1 POMP MS4A4A ATP5MF MT1M JUND MYL6 UPP1 ERP44 USF2 TLE3 NDUFA12 JMJD1C CSRNP1

Column: Table5.xlsx-disease-The_intersection_of_highly_expressed_genes_and_differentially_expressed_genes
Genes (218): SBDS ATP5MF JDP2 RPS17 CANX MCUB GSTO1 MAPKAPK2 CCDC71L MARCO RTF2 PPP4R3A CDV3 ATP6V1F BLOC1S1 P4HB LILRB1 HSP90B1 CD36 ATP5MK ENO1 FKBP5 VIM EREG JUN GNA15 CTSB SLC2A3 RAC1 PSMA7 ARF6 ACSL1 MT1E HSPA5 RAB5IF JPT1 ATP13A3 UFD1 ISG20 MT1X RASGEF1B COPS9 ATP5PO RPL37A S100A12 PLP2 BHLHE40 CD163 SELENOT ATP5MJ ATP5ME SSR4 RAB1A NDUFB8 UBE2L3 B3GNT5 CD63 ZEB2 HIF1A CDC42SE2 RPS20 ALOX5AP KLF9 AGFG1 SRSF3 ATP5F1B ATP5MC3 FPR2 TXN KLF6 LMNA SIRPA ATP5F1A PSMD8 COMT GLUL TPM4 PRDX1 HMGB2 CDC42 ANXA1 ATF4 ATP5PF SUMO3 RPL27 FURIN CD99 TIMP2 ATP1B3 LILRA5 RFLNB POMP TENT5A KLF10 GADD45B ARL4C MCEMP1 SPCS3 SARAF ATP5IF1 PGK1 VAPA HNRNPC UBE2M PRNP IFI6 EIF4G2 NFIL3 ATP5PB RIOK3 SF3B6 VSIR NKG7 ETS2 HAPSTR1 ATP5PD NFKBIA S100A9 ISG15 PPP1R15A RBM39 HNRNPH3 THBD TYMP NAMPT SEM1 UQCR11 MXD1 IER3 USF2 LDHA RACK1 UBE2D3 SAP30 DDX3X YWHAE CTSD THBS1 ANXA2 ADGRE2 MYDGF SELENOW PTGER2 TLNRD1 NRIP1 RETN LAP3 PSMA2 ELOC VAMP5 SQOR NIPSNAP2 OTUD1 CD14 SNU13 LCOR RTRAF CALR RAB13 ZBTB43 SDF2L1 GAPDH LILRA1 GTF3C6 TIPARP NME1 CLU BZW1 PKM UBALD2 HSP90AA1 CSGALNACT2 CDKN1A IL1R2 PPIB CTSA PLIN2 BLVRB CREG1 BCLAF1 RIT1 APLP2 DBI ETFB UBE2J1 PDIA3 UPP1 CPD BACH1 QKI RPL27A AHR SLC39A8 TMEM167A PHLDA1 MACROH2A1 CHMP2A ATP5MG CCNL1 VCAN ATP5F1C SELENOF PIM1 PDIA6 MIDN ARL4A MAPK6 MAP3K8 MGST1 SOCS3 CD44 JARID2 PECAM1 FCGR1A LAPTM5 STAB1 RNASE2 SRI

Column: Table6.xlsx-postive-Genes_that_have_a_significant_positive_correlation_with_low-oxygen_activity; Table7.xlsx-postive-DO_analysis; Table8.xlsx-postive-GO_analysis
Genes (189): NDUFB8 COMT ATP5MK NFKBIA ATP13A3 LCOR NAMPT SSR4 CTSA EREG CLU NME1 MACROH2A1 ARF6 THBS1 MYDGF ARL4A PSMA2 PPIB PSMD8 RNASE2 TPM4 MCEMP1 ISG15 MXD1 BZW1 ATP5MC3 FPR2 CDV3 CDC42SE2 RIOK3 MT1X SEM1 PPP1R15A RETN CDC42 OTUD1 CD14 ATF4 GTF3C6 FURIN SUMO3 MT1E NIPSNAP2 BHLHE40 ATP5PD VAMP5 SOCS3 SIRPA PLP2 TLNRD1 CALR JUN ISG20 CD163 ATP5F1B YWHAE KLF6 PLIN2 ADGRE2 TXN STAB1 EIF4G2 CTSB S100A9 CD99 CPD RPS20 P4HB ALOX5AP CDKN1A IFI6 GLUL CREG1 ZEB2 DDX3X HSP90B1 UBE2J1 QKI B3GNT5 TIPARP UBALD2 CCNL1 RTF2 RAC1 S100A12 ACSL1 MAP3K8 ANXA1 DBI HIF1A JPT1 ZBTB43 CD63 PRDX1 ELOC PHLDA1 MAPK6 KLF9 CD44 LDHA CHMP2A ATP5MF PRNP HSPA5 CTSD KLF10 SPCS3 UPP1 BACH1 LMNA VAPA TYMP RAB13 GADD45B IL1R2 SBDS THBD RAB1A POMP FKBP5 NKG7 GAPDH AGFG1 SELENOF PSMA7 PDIA6 SDF2L1 GNA15 VIM PKM NFIL3 BCLAF1 RASGEF1B SELENOW UBE2M SRI UBE2D3 HAPSTR1 RFLNB USF2 LILRA5 IER3 JDP2 PDIA3 UFD1 NRIP1 MCUB MIDN ENO1 LILRA1 RAB5IF SARAF ATP1B3 HMGB2 SQOR LAPTM5 APLP2 ETFB JARID2 ATP6V1F SAP30 SRSF3 MAPKAPK2 SELENOT UBE2L3 LAP3 LILRB1 ANXA2 SLC39A8 CANX MARCO TMEM167A VCAN HNRNPC PGK1 GSTO1 RBM39 RPS17 SLC2A3 FCGR1A RIT1 CCDC71L PIM1 ETS2 TIMP2 CSGALNACT2 PTGER2 HSP90AA1

Column: Table9.xlsx-LASSO-The_genes_selected_through_the_LASSO_algorithm
Genes (144): SELENOT TMEM167A NIPSNAP2 SRSF3 USF2 ISG20 ZBTB43 UFD1 SOCS3 SELENOF FURIN TPM4 CSGALNACT2 LILRA5 MAPK6 GSTO1 MACROH2A1 KLF9 SARAF CD99 SUMO3 ENO1 ATP5PD CDC42SE2 CCNL1 RPS20 IL1R2 UPP1 TIPARP FCGR1A ARL4A NFKBIA STAB1 PDIA6 GADD45B FKBP5 RAB13 ADGRE2 UBE2D3 ETS2 CTSB MARCO BACH1 CCDC71L VAMP5 ATP13A3 RPS17 SQOR LAPTM5 RIT1 NKG7 YWHAE BCLAF1 MAPKAPK2 HAPSTR1 SSR4 CD14 LCOR PIM1 UBALD2 SELENOW RIOK3 GNA15 ETFB CDC42 HSPA5 MXD1 SRI AGFG1 NFIL3 LDHA SLC39A8 LMNA S100A9 JARID2 PSMD8 LILRB1 PGK1 CREG1 VIM PRNP FPR2 RAB5IF PRDX1 RTF2 HSP90AA1 RASGEF1B APLP2 BZW1 JUN MT1E HMGB2 ATF4 ARF6 CDKN1A ZEB2 RBM39 ATP1B3 ATP5MC3 EIF4G2 DDX3X ACSL1 PSMA2 NAMPT ANXA2 UBE2M VAPA NRIP1 NDUFB8 LILRA1 MAP3K8 CHMP2A CPD SLC2A3 MIDN OTUD1 ATP5F1B CD63 SBDS THBS1 RFLNB B3GNT5 CANX PLIN2 CALR CD44 POMP CTSA MCEMP1 P4HB PPP1R15A HNRNPC COMT SAP30 SIRPA PPIB ATP6V1F JDP2 BHLHE40 PKM TLNRD1 IER3 SDF2L1 EREG

Column: Table10.xlsx-RandomForest-The_genes_selected_through_the_RF_algorithm
Genes (50): MACROH2A1 KLF9 ARL4A SELENOF PDIA6 IL1R2 FCGR1A UFD1 NFIL3 PLIN2 ATP5F1B UPP1 APLP2 ADGRE2 MCEMP1 RAB5IF B3GNT5 FKBP5 ATP5MF SELENOT NDUFB8 ENO1 NAMPT SLC39A8 ETS2 CD163 HSPA5 PPP1R15A CD63 P4HB RAB13 TIPARP CREG1 LDHA LMNA CTSB GADD45B SAP30 CSGALNACT2 MYDGF NRIP1 THBS1 SLC2A3 ATP5MC3 ATP5PD AGFG1 PSMD8 MAP3K8 POMP ACSL1

Column: Table11.xlsx-DT-The_genes_selected_through_the_DT_algorithm
Genes (50): GNA15 MAP3K8 GADD45B SARAF CD63 ATP5MC3 BACH1 B3GNT5 BHLHE40 SELENOT UPP1 ADGRE2 PDIA6 FCGR1A CSGALNACT2 ATP5F1B FKBP5 ARL4A NRIP1 MYDGF LMNA CTSB ENO1 RAB13 SLC2A3 MCEMP1 SQOR SELENOF IL1R2 CDKN1A THBS1 ETS2 APLP2 TIPARP P4HB SAP30 RIOK3 AGFG1 POMP CREG1 MACROH2A1 ACSL1 NAMPT PLIN2 PPP1R15A JARID2 KLF9 HSPA5 LDHA TPM4

Column: Table12.xlsx-GBM-The_genes_selected_through_the_GBM_algorithm
Genes (50): USF2 ACSL1 MCEMP1 LMNA MAP3K8 SELENOT ARL4A BHLHE40 ATP5F1B FCGR1A MYDGF ENO1 SLC2A3 CD63 YWHAE KLF9 GNA15 SQOR SARAF PLIN2 ETS2 NRIP1 NAMPT SAP30 CTSB GADD45B RIT1 HSPA5 B3GNT5 LDHA MACROH2A1 POMP CDKN1A THBS1 AGFG1 UFD1 NFIL3 TIPARP APLP2 IL1R2 SELENOF IER3 BACH1 RAB13 ADGRE2 UPP1 PPP1R15A FKBP5 CSGALNACT2 SLC39A8

Column: Table13.xlsx-ABESS-The_genes_selected_through_the_ABESS_algorithm
Genes (50): PKM MAP3K8 LMNA SOCS3 NRIP1 YWHAE CCNL1 LDHA NAMPT ATP13A3 RASGEF1B MT1E CANX HSP90AA1 P4HB AGFG1 ENO1 PPIB MACROH2A1 APLP2 CD44 PSMD8 B3GNT5 UPP1 BACH1 CTSB CREG1 FKBP5 COMT FCGR1A THBS1 FURIN USF2 LILRA1 CD63 ARL4A IL1R2 TIPARP POMP MCEMP1 RAB13 SRI ACSL1 ISG20 SAP30 ETS2 ATP1B3 CD163 KLF9 PLIN2

Column: Table14.xlsx-disease-The_genes_selected_through_the_screening_of_5_machine_learning_algorithms
Genes (27): ARL4A ENO1 FCGR1A THBS1 PLIN2 CTSB MACROH2A1 POMP ETS2 APLP2 B3GNT5 NAMPT CD63 TIPARP ACSL1 LDHA KLF9 MAP3K8 UPP1 LMNA AGFG1 IL1R2 MCEMP1 SAP30 NRIP1 FKBP5 RAB13
